Paper: PMC11855216
Source: Rummagene, which extracts columns of genes from supplementary tables. Genes are given as human symbols even where the study used another organism, and not in the table's order.

Column: ijms-26-01622.nxml-Table_3-Gene_Name
Genes (5): ADCY5, CDK1, CDK2, CYP11A1, CYP19A1
